Paper: PMC13635145
Gene lists read by software from the paper's tables and supplementary files (Rummagene). Names were converted to human gene symbols, whatever the organism studied; row order is not kept.

Column: v1.xml-TABLE_1-Species
Genes (6): GCLC GPX4 HMOX1 KEAP1 NFE2L2 NOX4
